Paper: PMC7523182 (part 4 of 4)
Source: Rummagene, which extracts columns of genes from supplementary tables. Genes are given as human symbols even where the study used another organism, and not in the table's order.

Column: Table_2.XLSX-intersection_metabolism_genes-A4GALT
Caption: Click here for additional data file
Genes (1387): AAAS, AACS, AADAT, ABCA1, ABCB11, ABCB4, ABCC1, ABCC3, ABCC8, ABCD1, ABHD3, ABHD4, ABHD5, ABO, ACAA1, ACAA2, ACACA, ACACB, ACAD10, ACAD11, ACADL, ACADM, ACADS, ACADSB, ACADVL, ACAT1, ACAT2, ACBD4, ACBD5, ACBD6, ACBD7, ACER2, ACER3, ACHE, ACLY, ACO2, ACOT1, ACOT11, ACOT12, ACOT13, ACOT2, ACOT4, ACOT6, ACOT7, ACOT8, ACOT9, ACOX1, ACOX2, ACOX3, ACOXL, ACP6, ACSBG1, ACSBG2, ACSF2, ACSF3, ACSL1, ACSL3, ACSL4, ACSL5, ACSL6, ACSM3, ACSS1, ACSS3, ACTN3, ADCY5, ADCY8, ADH1A, ADH1B, ADH1C, ADH5, ADH6, ADH7, ADIPOQ, ADIPOR1, ADIPOR2, ADPGK, ADPRM, ADRA2A, ADSL, AGER, AGK, AGMO, AGPAT1, AGPAT2, AGPAT3, AGPAT4, AGPAT5, AGPS, AGRP, AGT, AHR, AHRR, AIFM1, AKR1A1, AKR1B1, AKR1B15, AKR1C1, AKR1C2, AKR1C3, AKR1C4, AKR1D1, AKT1, AKT2, AKT3, ALAD, ALAS1, ALB, ALDH1A1, ALDH1B1, ALDH2, ALDH3A1, ALDH3A2, ALDH3B1, ALDH3B2, ALDH5A1, ALDH7A1, ALDH9A1, ALDOA, ALDOB, ALDOC, ALOX12, ALOX12B, ALOX15, ALOX15B, ALOX5, ALOX5AP, ALOXE3, ALPI, AMACR, ANGPTL4, ANKRD1, ANLN, ANO1, AOC3, APEX1, APOA1, APOA2, APOC3, APOD, APPL1, APPL2, AQP3, AQP7, ARF1, ARF3, ARNT, ARNT2, ARPP19, ARRB1, ARSA, ARSB, ARSD, ARSF, ARSG, ARSI, ARSJ, ARSK, ARSL, ART3, ARV1, ASAH1, ASAH2, ASIP, ASNS, ASPSCR1, ATF4, ATG14, AUH, B3GALNT1, B3GALT1, B3GALT2, B3GALT4, B3GALT5, B3GNT2, B3GNT3, B3GNT4, B3GNT5, B4GALNT1, B4GALT1, B4GALT2, B4GALT3, B4GALT4, B4GALT6, BAAT, BAD, BAIAP3, BCHE, BCKDHB, BCL2, BDH1, BDH2, BECN1, BHLHA15, BLVRA, BMAL1, BMPR1B, BMX, BPGM, BPHL, BRAF, BRAT1, BRS3, BRSK2, C1QTNF1, C1QTNF2, C2CD2L, C2CD5, C3, CA2, CA4, CA6, CACNB3, CALR, CAMKK1, CAMKK2, CANX, CAPN10, CARM1, CARTPT, CASR, CAV1, CBL, CBR1, CBR3, CBR4, CCNC, CCPG1, CD1D, CD36, CDIPT, CDK1, CDK16, CDK19, CDK8, CDS1, CDS2, CDT1, CEL, CEPT1, CERK, CERS1, CERS2, CERS3, CERS4, CERS5, CERS6, CERT1, CFTR, CGA, CH25H, CHAT, CHD9, CHKA, CHKB, CHPT1, CHUK, CIDEA, CIDEC, CLGN, CLIP3, CLOCK, CLTCL1, CMA1, COMT, COX11, CPB2, CPEB4, CPNE1, CPNE3, CPNE6, CPNE7, CPOX, CPT1A, CPT1B, CPT1C, CPT2, CPTP, CRAT, CREBBP, CREBL2, CREM, CRH, CRLS1, CROT, CRYZ, CSNK1G2, CSNK2A1, CSNK2A2, CSNK2B, CTSA, CUBN, CXCL2, CYBA, CYP11A1, CYP11B1, CYP11B2, CYP17A1, CYP19A1, CYP1A1, CYP1A2, CYP1B1, CYP21A2, CYP24A1, CYP27A1, CYP27B1, CYP2A13, CYP2A7, CYP2B6, CYP2C18, CYP2C19, CYP2C8, CYP2C9, CYP2D6, CYP2E1, CYP2F1, CYP2J2, CYP2R1, CYP2U1, CYP39A1, CYP3A4, CYP3A43, CYP3A5, CYP46A1, CYP4A11, CYP4B1, CYP4F11, CYP4F12, CYP4F2, CYP4F22, CYP4F3, CYP4F8, CYP51A1, CYP7A1, CYP7B1, CYP8B1, D2HGDH, DBI, DCXR, DDHD1, DDHD2, DDIT4, DECR1, DECR2, DEGS1, DEGS2, DGAT1, DGAT2, DGKA, DGKB, DGKD, DGKE, DGKG, DGKH, DGKI, DGKQ, DGKZ, DHCR24, DHCR7, DHRS7B, DLAT, DLD, DLST, DNAJB11, DNAJC3, DNM1L, DPEP1, DPEP2, DPEP3, DPP4, DRD1, DUSP12, DYNLL1, DYRK2, EBP, ECH1, ECHS1, ECI1, ECI2, EDN1, EDNRA, EFNA5, EHHADH, EIF2AK3, ELF3, ELOVL1, ELOVL2, ELOVL3, ELOVL4, ELOVL5, ELOVL6, ELOVL7, ENDOG, ENO1, ENO2, ENO3, ENPP1, ENPP6, ENY2, EP300, EPHA5, EPHX1, EPHX2, EPM2AIP1, ERN1, ERP29, ESRRA, ESRRB, ESYT1, ESYT2, ESYT3, ETFDH, ETNK1, ETNK2, ETNPPL, FA2H, FAAH, FAAH2, FABP1, FABP2, FABP3, FABP4, FABP5, FABP6, FABP7, FADS1, FADS2, FAM120B, FAR1, FAR2, FASN, FBP1, FBP2, FDFT1, FDPS, FDX1, FDXR, FFAR1, FFAR4, FGF21, FH, FHL2, FIG4, FIS1, FITM1, FITM2, FKBP1B, FKBP2, FMO1, FOXA2, FOXA3, FOXO1, FOXO3, FUT1, FUT2, FUT3, FUT4, FUT5, FUT6, FUT7, FUT9, G0S2, G6PC1, G6PC2, G6PC3, G6PD, GAA, GABARAPL1, GAD2, GADD45A, GAL3ST1, GALC, GALM, GAPDH, GAPDHS, GAS6, GATA4, GBA1, GBA2, GBGT1, GC, GCDH, GCG, GCGR, GCK, GCKR, GCLC, GCLM, GCNT2, GDE1, GDPD1, GDPD3, GDPD5, GDPGP1, GFAP, GFPT1, GGPS1, GGT1, GGT5, GGT7, GH1, GHRHR, GHRL, GIP, GJB6, GK, GK2, GK3, GLA, GLB1, GLB1L, GLIPR1, GLS, GLS2, GLTP, GLUD1, GLUD2, GLUL, GLYCTK, GM2A, GNB3, GNPAT, GNPDA1, GNPDA2, GOT1, GOT2, GPAM, GPAT2, GPC3, GPCPD1, GPD1, GPD1L, GPD2, GPER1, GPI, GPLD1, GPR27, GPR68, GPS2, GPX1, GPX2, GPX3, GPX4, GPX5, GPX7, GRB10, GRHL1, GRHPR, GRIK5, GSK3A, GSK3B, GSTM4, GSTZ1, GYS1, H2AZ1, H4C11, H6PD, HACL1, HADH, HADHA, HADHB, HAO2, HCCS, HDAC3, HECTD4, HELZ2, HEXA, HEXB, HIBCH, HIF1A, HIGD1A, HILPDA, HK1, HK2, HK3, HKDC1, HMGCL, HMGCLL1, HMGCR, HMGCS1, HMGCS2, HMGN3, HNF1A, HNRNPA1, HPGD, HPGDS, HSD11B1, HSD11B2, HSD17B1, HSD17B10, HSD17B11, HSD17B12, HSD17B13, HSD17B14, HSD17B2, HSD17B3, HSD17B4, HSD17B6, HSD17B7, HSD17B8, HSD3B1, HSD3B2, HSD3B7, HSDL2, HSP90AA1, HSPA5, HSPH1, ICAM1, IDH1, IDH3B, IDH3G, IDI1, IFI16, IGF1, IGF1R, IGF2, IGFBP3, IGFBP4, IGFBP5, IKBKB, IKBKG, IL1B, IL4I1, ILK, IMPACT, INMT, INPP4A, INPP4B, INPP5D, INPP5E, INPP5F, INPP5J, INPP5K, INPPL1, INS, INSIG1, INSIG2, INSR, IREB2, IRS1, IRS2, IRS4, ISL1, ITFG2, JAGN1, JAK2, JMJD7-PLA2G4B, KCNB1, KCNF1, KCNJ11, KDELR2, KDSR, KHK, KICS2, KIF5B, KIF5C, KLF15, KPNB1, KPTN, LBR, LCAT, LCLAT1, LCMT1, LCN1, LCN12, LCN15, LCN9, LDHA, LEP, LEPR, LGALS1, LGMN, LHB, LIN28A, LIPA, LIPC, LIPE, LIPF, LIPG, LIPH, LNPEP, LPAR1, LPAR2, LPAR3, LPAR5, LPCAT1, LPCAT2, LPCAT3, LPCAT4, LPGAT1, LPIN1, LPIN2, LPIN3, LPL, LRP1, LRP2, LRP5, LSS, LTA4H, LTC4S, LYPLA1, LYPLA2, MAOA, MAP4K4, MAPK10, MAPK14, MAPK8, MAPK9, MAPKAPK2, MBOAT1, MBOAT2, MBOAT7, MBTPS1, MBTPS2, MCAT, MCEE, MDH1, MDH2, ME1, MECR, MED1, MED10, MED11, MED12, MED13, MED13L, MED14, MED15, MED16, MED17, MED18, MED19, MED20, MED21, MED22, MED23, MED24, MED25, MED26, MED27, MED28, MED29, MED30, MED31, MED4, MED6, MED7, MED8, MED9, MEF2A, MEN1, METAP1, MFSD2A, MGLL, MID1IP1, MIDN, MIF, MIX23, MLXIPL, MLYCD, MMAA, MMP1, MOGAT2, MORC2, MPC2, MSMO1, MTF1, MTM1, MTMR1, MTMR10, MTMR12, MTMR14, MTMR2, MTMR3, MTMR4, MTMR6, MTMR7, MTMR8, MTMR9, MTOR, MVD, MVK, MYBBP1A, NADK, NAGA, NAMPT, NBN, NCAPH2, NCOA1, NCOA2, NCOA3, NCOA6, NCOR1, NCOR2, NDC1, NDUFAB1, NDUFAF2, NDUFB3, NEU1, NEU2, NEU3, NEU4, NEUROD1, NFE2L1, NFE2L2, NFKB1, NFKBIA, NFKBIB, NFKBIE, NFYA, NFYB, NFYC, NGFR, NISCH, NME1, NME2, NOX4, NPAS2, NPY, NPY1R, NR1D1, NR1H2, NR1H3, NR1H4, NR4A3, NRF1, NSDHL, NTHL1, NUAK2, NUCKS1, NUDT19, NUP107, NUP133, NUP153, NUP155, NUP160, NUP188, NUP205, NUP210, NUP214, NUP35, NUP37, NUP42, NUP43, NUP50, NUP54, NUP62, NUP85, NUP88, NUP93, NUP98, OAT, OCLN, OCRL, ODC1, OLAH, OLR1, OMA1, ONECUT1, OPA1, OPRK1, ORMDL1, ORMDL2, ORMDL3, OSBP, OSBPL10, OSBPL1A, OSBPL2, OSBPL3, OSBPL5, OSBPL6, OSBPL8, OSBPL9, OSTC, OSTN, OXCT1, OXCT2, PASK, PAX2, PAX6, PBK, PC, PCBD1, PCCA, PCCB, PCK1, PCK2, PCSK1, PCTP, PCYT1A, PCYT1B, PCYT2, PDHA1, PDHA2, PDHB, PDIA3, PDIA4, PDIA6, PDK1, PDK2, PDK3, PDK4, PDPK1, PDX1, PEA15, PECR, PEMT, PEX11A, PFKFB1, PFKFB2, PFKFB3, PFKFB4, PFKL, PFKM, PFKP, PGAM1, PGAM2, PGK1, PGK2, PGM1, PGM2, PGM2L1, PGM5, PGP, PGS1, PHKG2, PHLDA2, PHOSPHO1, PHPT1, PHYH, PI4K2A, PI4K2B, PI4KA, PI4KB, PIAS4, PICK1, PID1, PIGA, PIH1D1, PIK3C2A, PIK3C2B, PIK3C2G, PIK3C3, PIK3CA, PIK3CB, PIK3CD, PIK3CG, PIK3R1, PIK3R2, PIK3R3, PIK3R4, PIK3R5, PIK3R6, PIKFYVE, PIM3, PIP4K2A, PIP4K2B, PIP4K2C, PIP5K1A, PIP5K1B, PIP5K1C, PISD, PITPNB, PITPNM1, PITPNM2, PITPNM3, PKLR, PKM, PLA1A, PLA2G12A, PLA2G15, PLA2G1B, PLA2G2A, PLA2G2C, PLA2G2D, PLA2G2E, PLA2G2F, PLA2G3, PLA2G4A, PLA2G4B, PLA2G4C, PLA2G5, PLA2G6, PLA2R1, PLB1, PLBD1, PLD1, PLD2, PLD3, PLD4, PLD6, PLEKHA1, PLEKHA2, PLEKHA3, PLEKHA4, PLEKHA5, PLEKHA6, PLEKHA8, PLIN1, PLIN2, PLIN3, PLK3, PLTP, PMAIP1, PMVK, PNLIP, PNLIPRP1, PNLIPRP2, PNPLA2, PNPLA3, PNPLA4, PNPLA5, PNPLA6, PNPLA7, PNPLA8, POLG, POM121, POM121C, POMC, PON1, PON2, PON3, POU4F2, PPARA, PPARD, PPARG, PPARGC1A, PPARGC1B, PPEF2, PPIB, PPM1L, PPP1CA, PPP1CB, PPP1CC, PPP1R3A, PPP1R3B, PPP1R3D, PPP1R3E, PPP1R3F, PPP1R3G, PPP2CA, PPP2CB, PPP2R1A, PPP2R1B, PPP2R5D, PPP3CA, PPP3CB, PPT1, PPT2, PRAME, PRDX6, PREB, PRKAA1, PRKAA2, PRKAB1, PRKAB2, PRKACA, PRKACB, PRKACG, PRKAG1, PRKAG2, PRKCB, PRKCE, PRKCI, PRKCQ, PRKCZ, PRKD1, PRKD2, PRKD3, PSAP, PSME1, PTDSS1, PTDSS2, PTEN, PTGDS, PTGES, PTGES2, PTGES3, PTGIS, PTGR1, PTGR2, PTGS1, PTGS2, PTH, PTPMT1, PTPN11, PTPN13, PTPRG, PTPRN, PTPRN2, PTS, PYCR1, PYCR2, PYGL, RAB11B, RAB11FIP2, RAB11FIP5, RAB14, RAB4A, RAB4B, RAB5A, RAE1, RAF1, RAN, RANBP2, RAP1A, RAP1GDS1, RDH11, RDH16, REEP6, RELA, RELB, RETSAT, RGL1, RGN, RHOQ, RIMKLA, RIMKLB, RNASEL, RORA, RORC, RPS6KB1, RRM2, RRP8, RTN2, RUFY1, RXRA, RXRB, RXRG, S100A10, S1PR1, S1PR2, S1PR3, S1PR4, S1PR5, SACM1L, SAMD8, SAR1B, SBF1, SBF2, SC5D, SCAP, SCD, SCD5, SCP2, SDHA, SDHC, SDHD, SEC11A, SEC11C, SEC13, SEC23A, SEC24A, SEC24B, SEC24C, SEC24D, SEH1L, SEMG1, SEPHS2, SERINC1, SERP1, SERPINF1, SESN1, SESN2, SESN3, SFN, SGK3, SGMS1, SGMS2, SGPL1, SGPP1, SGPP2, SH3GLB1, SIDT2, SIK1, SIK2, SIN3A, SIN3B, SIRT1, SLC10A1, SLC10A2, SLC1A2, SLC22A5, SLC25A1, SLC25A10, SLC25A11, SLC25A12, SLC25A13, SLC25A17, SLC25A20, SLC25A27, SLC27A1, SLC27A2, SLC27A3, SLC27A4, SLC27A5, SLC27A6, SLC29A1, SLC2A1, SLC2A3, SLC2A4, SLC2A8, SLC33A1, SLC35B1, SLC37A1, SLC37A2, SLC37A4, SLC3A2, SLC44A1, SLC44A2, SLC44A3, SLC44A4, SLC44A5, SLC45A3, SLC5A1, SLC5A10, SLC5A11, SLC5A2, SLC5A3, SLC5A4, SLC5A9, SLC9B2, SLCO1A2, SLCO1B1, SLCO1B3, SMARCA4, SMARCB1, SMARCD3, SMPD1, SMPD2, SMPD3, SMPD4, SMS, SOAT1, SOAT2, SOCS3, SORBS1, SORD, SORT1, SOX4, SP1, SPCS1, SPCS2, SPCS3, SPHK1, SPHK2, SPTLC1, SPTLC2, SPTLC3, SPTSSA, SPTSSB, SQLE, SRC, SRD5A1, SRD5A2, SRD5A3, SREBF1, SREBF2, SRF, SRI, ST3GAL1, ST3GAL2, ST3GAL3, ST3GAL4, ST3GAL5, ST3GAL6, ST6GALNAC3, ST6GALNAC4, ST6GALNAC5, ST6GALNAC6, ST8SIA1, ST8SIA5, STAR, STARD10, STARD3, STARD3NL, STARD4, STARD5, STARD6, STARD7, STAT3, STK11, STS, STX4, STXBP3, STXBP4, SUCLA2, SUCLG1, SUCLG2, SULT1E1, SULT2A1, SULT2B1, SUMF1, SUMF2, SUMO2, SYBU, SYNJ1, SYNJ2, SZT2, TBC1D4, TBL1X, TBL1XR1, TBL2, TBXAS1, TDO2, TECR, TERT, TFAP2B, TFF3, TFRC, TGIF1, TGS1, TH, THEM4, THRAP3, THRSP, TIAM1, TIAM2, TIPE1, TIPE2, TIPE3, TKTL1, TM7SF2, TMEM86B, TNF, TNFAIP8, TNFRSF1A, TNFRSF1B, TNFRSF21, TP53, TP53INP2, TPI1, TPR, TPTE, TPTE2, TRA2B, TRADD, TRAF2, TRIB3, TRIP10, TRPM4, TRPS1, TSC1, TSPO, TXNIP, TXNRD1, UBC, UBE2I, UBE2L6, UCP1, UCP2, UGCG, UGDH, UGP2, UGT2A3, UGT2B15, UGT2B17, UGT2B28, UGT2B4, UGT8, UNC13B, UPP1, UROD, UROS, USF1, USF2, VAC14, VAMP2, VAPA, VAPB, VDR, VNN1, VSNL1, WDR35, WDTC1, XBP1, YES1, YWHAB, YWHAE, YWHAG, YWHAH, YWHAQ, YWHAZ, ZAP70, ZBTB20, ZC3H12A, ZMPSTE24, ZNF236

Column: Table_2.XLSX-29_metabolism_genes_related_OS-id
Caption: Click here for additional data file
Genes (29): ACADS, ADH1C, ADIPOR2, ADRA2A, ALAS1, ALDH3A1, APOD, ARSF, CARTPT, CERS4, CHD9, CYP27B1, ESRRB, FABP4, FMO1, FOXO3, HSPH1, KLF15, NR1H4, PCSK1, PIK3R1, PON1, PON3, PSME1, RNASEL, RUFY1, SFN, SH3GLB1, SPTSSA
